Gene lists read by software from the paper's tables and supplementary files (Rummagene). Names were converted to human gene symbols, whatever the organism studied; row order is not kept.

Genes (513): AAGAB AAMP AARSD1 ABCA2 ABHD4 ABI1 ABRAXAS2 ACBD6 ACOT7 ACSBG1 ACSL4 AFAP1L2 AGAP2 AK6 AK7 AKAP8L AKNAD1 AKR1B1 AKR1C1 AKT2 ALDH1L1 ALDOC ANAPC15 ANAPC2 ANKHD1 ANKRD17 ANP32A ANXA6 ANXA9 AP1AR AP3S1 APBA1 APPL2 ARFGAP1 ARG1 ARK2N ARL2BP ASAP2 ASMTL ASRGL1 ATCAY ATF6 ATP1A3 ATXN3 BABAM1 BACH1 BAG6 BAP1 BASP1 BBLN BCAT1 BCL10 BCL6 BEGAIN BEX5 BRAT1 BRD9 BRME1 C17orf75 C1QTNF2 C1orf21 C1orf94 CABP4 CACNG6 CALCOCO2 CALD1 CALML3 CALML5 CAMKK1 CAMKK2 CAP1 CAST CASTOR2 CCDC117 CCDC181 CCDC184 CCDC40 CCDC9 CCDC97 CCND2 CCNDBP1 CCT5 CCT8 CD99 CDC37 CDH13 CDKN2C CERT1 CFAP36 CHCHD4 CHD4 CHGA CIMIP4 CNNM1 CNST COPE COTL1 CPNE2 CPOX CPSF3 CRACR2B CRYAA CSTF1 CT47A1 CTBP1 CTDP1 CTNS CYP4F11 CYSTM1 DAB1 DACT2 DACT3 DAPP1 DBN1 DCAF8 DCTD DDIAS DDX4 DEFB132 DFFA DIXDC1 DMP1 DNAJB2 DNAJC11 DNAJC6 DOHH DOK1 DPP3 DPY30 DRICH1 DTD1 DTNBP1 DYDC1 E2F6 EAF1 EAF2 ECE1 EEF1AKMT1 EEF2K EFHC1 EGFR EIF2B5 EIF4B EIF4EBP1 ELP5 EMC2 ENAH EPB41 EPN1 EPS8L1 ERICH2 ERICH5 ERMN ERP27 EXTL3 EYA1 F13A1 F2 FABP4 FAF1 FAM114A1 FAM120B FAM131A FAM131B FAM131C FAM153A FAP FBXO2 FGL2 FKBP15 FMN1 FOXC2 FRMPD2 FSIP1 FTH1 GAB1 GABPB1 GAD2 GADD45G GAGE2D GAGE4 GAK GALE GAMT GAP43 GAPDHS GAPVD1 GBP5 GCK GCLC GDA GDI1 GDI2 GDPD5 GET3 GFOD1 GFUS GGA3 GIMAP6 GLUL GOLM2 GORASP1 GOT1 GPD1 GPI GPKOW GPS1 GPSM1 GSN GTF2I GTSF1 GUCY1B1 GUK1 HAUS6 HAUS8 HCLS1 HDGFL1 HEATR3 HEPHL1 HERC3 HGS HIF3A HNRNPC HNRNPU HRAS HSF2 HSPA2 HSPA6 IDI2 IFFO1 IFIT3 IFT38 IGK IGL IGLL5 IL32 ING3 INO80E ITCH ITGB1BP2 KCNAB1 KCNAB2 KDM4D KIAA0513 KIF6 KIZ KLC2 KLC3 KLC4 KLHL14 L3HYPDH LARP4 LARP4B LAX1 LDB3 LDOC1 LONP1 LRATD1 LSP1 MAGEA8 MAGEC2 MAGI1 MAP3K7CL MAP4 MAPK1IP1L MAPK7 MARCKS MBLAC1 MED22 MED4 MED7 MFF MLEC MMAB MMADHC MRFAP1L1 MRI1 MRPL1 MTARC2 MTHFD1 MTMR14 MTTP MTUS2 MUS81 MVP N4BP1 NACA NAMPT NAP1L5 NASP NCOA3 NDN NDUFB2 NEDD4L NEK10 NEUROD6 NFKBIB NFU1 NIBAN1 NMRK2 NOAZFP NOL3 NOL4 NSFL1C NSG1 NTF4 NUCLEOLIN NUDT14 NXN NXPH2 OBI1 OGFOD3 OGFR OIP5 OLFML2B OPTN OTUB1 OTUD5 OTUD6B P3H4 PACSIN1 PAGE2 PAGE5 PAIP1 PARS2 PBDC1 PBK PCMTD1 PDIA2 PDK2 PDPK1 PGCKA1 PGK1 PGM3 PHF21A PIK3R5 PIM2 PKIB PLEKHS1 PMEPA1 PMVK PNMA2 PNMA5 PP2D1 PPM1F PPM1G PPP1R1A PPP4R3A PPP6R2 PRB4 PRDM15 PRH1 PRIM2 PRKAR1B PRKAR2B PRKCZ PRLHR PRMT2 PRR27 PRRC2B PRRT2 PSMA3 PSMC3 PTGR3 PTPN2 PUF60 PURA PUS7L QPRT RAB11FIP1 RAD23A RALGDS RALY RANGAP1 RAP1GDS1 RASSF7 RBIS RBM12 RBPJ RDH10 RFX4 RHEX RHOXF2 RNF25 RPL18A RPL36AL RTN2 RTN4 RUBCN RUVBL1 RUVBL2 SART3 SASH3 SCG2 SCG3 SCLT1 SCOC SCRN2 SDCBP SESN2 SESTD1 SH3BP1 SH3GL2 SHCBP1 SHD SHTN1 SIRPB1 SIRT1 SLAMF6 SLC7A6OS SMAD7 SMARCC1 SMCO3 SNX1 SNX16 SNX33 SNX9 SP100 SPACA7 SPANXN2 SPN SPP1 SPRR3 SPSB2 SRRT SSBP3 SSBP4 STAM STAT4 SUFU SULT2B1 SUOX SYAP1 SYF2 TARBP2 TBC1D13 TBC1D9B TCOF1 TEPSIN TERF1 TEX264 TFAP2D TFAP2E TFDP1 TGM1 TGM4 THOC1 THOP1 THYN1 TIPIN TLE4 TM4SF19 TMEM116 TMEM209 TMEM44 TMOD2 TMOD4 TNNC2 TOM1 TOM1L2 TPD52L1 TPH1 TPM2 TPRX1 TRAPPC12 TRIM65 TSNAXIP1 TSR2 TTC1 TUBA8 TXLNB TXNDC2 TYMP UBA2 UBA5 UBA7 UBAP2 UBE2R2 UBE3A UBL7 UNC119 UNC45A USH1C USP15 USP4 USP7 VAT1L VCF2 VCY VDAC1 VRK2 VWA5A VWA8 WAS WASF2 WDR54 WDR55 WRAP53 WWP1 WWP2 XAGE3 XPA XRCC4 YKT6 ZCCHC7 ZNF23 ZNF254 ZNF333 ZNF358 ZNF428 ZNF696 ZNF746 ZPR1
Column: 12014_2019_9242_MOESM2_ESM.xlsx-A1-Unnamed_3
Caption: with the autoantibodies in the 6 pooled plasma samples of the two groups. Finally, 65**2**  Additional file 2. Table S2. Proteins (autoantigens) recognized by plasma autoantibodies of the longevous and normal groups, identified by human proteome microarray

Genes (553): AAGAB AAMP AARSD1 ABCA2 ABHD4 ABI1 ABRAXAS2 ACBD6 ACOT7 ACSBG1 ACSL4 ADD1 AFAP1L2 AHNAK AK6 AK7 AKAP8L AKNAD1 AKR1B1 AKR1C1 ALDH1L1 ALDOC ANAPC15 ANAPC2 ANKHD1 ANP32A ANXA6 ANXA9 AP1AR AP3S1 APBA1 APIP APPL2 ARFGAP1 ARG1 ARK2N ARL2BP ARPC3 ASAP2 ASMTL ASS1 ATCAY ATF6 ATP1A3 ATXN3 BABAM1 BACH1 BAG6 BAP1 BASP1 BBLN BCAT1 BCL10 BCL7A BCL7C BEGAIN BEX5 BRAT1 BRD9 BRME1 C11orf16 C1QBP C1QTNF2 C1orf21 C1orf94 CAAP1 CABP4 CALCOCO2 CALML3 CALML5 CAMKK1 CAMKK2 CAP1 CAPRIN1 CASK CAST CASTOR2 CAVIN3 CCDC117 CCDC181 CCDC184 CCDC40 CCDC9 CCDC97 CCND2 CCNDBP1 CCT5 CCT8 CD99 CDC37 CDH13 CDKN2C CFAP36 CGREF1 CHCHD4 CHD4 CHGA CIMIP4 CLP1 CNNM1 CNST COPE COQ9 COTL1 CPNE2 CPOX CPSF3 CRACR2B CRYAA CSTF1 CT47A1 CTBP1 CTDP1 CTNS CUTA CYSTM1 DAB1 DACT2 DACT3 DAPP1 DAZ2 DBN1 DCDC2 DCTD DDIAS DEFB132 DFFA DIXDC1 DLG4 DMP1 DNAJB2 DNAJC11 DNAJC6 DOHH DOK1 DPP3 DPY30 DRICH1 DTD1 DTNBP1 DYDC1 E2F6 EAF1 EEF1AKMT1 EEF2K EFHC1 EGFR EIF2B5 EIF4B EIF4EBP1 ELP5 EMCN ENAH EPN1 EPS8L1 ERCC8 ERICH2 ERICH5 ERMN ERP27 EXTL3 EYA1 F13A1 F2 FABP4 FAF1 FAM114A1 FAM120B FAM131B FAM131C FAP FBXO2 FGL2 FMN1 FMO5 FOXC2 FRMPD2 FSIP1 FTH1 FTL FTSJ1 GAB1 GABPB1 GAD2 GADD45G GAGE2D GAGE4 GALE GAMT GAP43 GAPDHS GAPVD1 GBP5 GCK GCLC GDA GDI1 GDI2 GDPD5 GET3 GFOD1 GFUS GGA3 GIMAP6 GLUL GNMT GOLM2 GORASP1 GOT1 GPI GPKOW GPS1 GSN GSTM3 GTF2I GTPBP3 GTSF1 GUCY1B1 GUK1 HAUS6 HAUS8 HAX1 HBE1 HBG1 HCLS1 HDGFL1 HEATR3 HEPHL1 HGH1 HGS HIF3A HIKESHI HMCES HNRNPC HNRNPU HRAS HSCB HSF2 HSP90B1 HSPA2 HSPA6 HSPA8 HSPBP1 IDI2 IDO1 IFI27L2 IFIT3 IFT38 IGFBP1 IGK IGL IGLL5 IL32 ING3 INO80E ISCA2 ITCH ITGB1BP2 JMJD6 KASH5 KCNAB1 KCNAB2 KDM4D KEAP1 KIAA0513 KIF6 KIZ KLC2 KLC3 KLF7 KLHL14 KPNA2 KPNA3 L3HYPDH LARP4 LAX1 LDB3 LDOC1 LRATD1 LSP1 LTA4H MAGEA8 MAGEA9 MAGEB6 MAGEC2 MAGI1 MAP3K7CL MAP4 MAPK7 MAPK9 MARCKS MARCKSL1 MBLAC1 MED22 MED4 MED7 MFF MLEC MMADHC MRFAP1L1 MRI1 MTARC2 MTERF4 MTHFD1 MTMR14 MTTP MTUS2 MUS81 MVP MYLK N4BP1 NACA NADSYN1 NAMPT NAP1L1 NAPG NASP NCOA3 NDN NDUFB2 NEDD4L NEK10 NEUROD6 NFKB2 NFKBIB NFU1 NIBAN1 NID2 NIF3L1 NMRK2 NOAZFP NOL3 NOL4 NOSTRIN NSFL1C NTF4 NUDT14 NXN NXPH2 OBI1 OCM OGFOD3 OGFR OGFRL1 OIP5 OLFML2B OPTN OTUB1 OTUD5 OTUD6B PACSIN1 PAGE5 PAIP1 PARS2 PBDC1 PBK PCMTD1 PDIA2 PDK2 PDPK1 PGCKA1 PGK1 PGM2 PGM3 PHF21A PIK3R5 PIM2 PITPNC1 PKIB PLEKHA8 PLEKHS1 PMEPA1 PMVK PNMA2 PNMA5 PNP PP2D1 PPM1F PPM1G PPP2R1A PPP2R1B PPP4R3A PPP6R2 PRB4 PRDX1 PRH1 PRIM2 PRKAR2B PRKCZ PRLHR PRMT2 PRMT3 PRR27 PRRC2B PRRT2 PSMA3 PSMB6 PSMC3 PSME1 PTGR3 PTPN12 PTPN2 PUF60 PURA PVALB QDPR QKI QPRT RAB11FIP1 RAB34 RAD23A RALGDS RALY RALYL RANGAP1 RAP1GDS1 RASGRP3 RASSF7 RBIS RBM12 RBM42 RBPJ RDH10 RFX4 RHEX RHOXF2 RLBP1 RNF25 RPL18A RPL36AL RTN2 RTN4 RUBCN RUVBL1 RUVBL2 S100B SAA2 SAFB SART3 SCG2 SCLT1 SCRN2 SDCBP SEC13 SEPHS1 SESN2 SESTD1 SET SF3B4 SH3BGR SH3BP1 SH3GL2 SHCBP1 SIRPB1 SIRT1 SKP1 SLAMF6 SLC7A10 SLC7A6OS SMAD7 SMARCE1 SNX1 SNX16 SNX33 SNX9 SP100 SPANXN2 SPN SPP1 SPRR3 SPSB2 SRRT SSBP3 SSBP4 STAM STAT3 STAT4 SUFU SULT1A1 SULT2B1 SUOX SYAP1 SYF2 TANK TARBP2 TBC1D13 TBC1D9B TCOF1 TCP11 TEPSIN TERF1 TEX264 TFDP1 TGM1 TGM4 THOP1 THYN1 TIPIN TLE4 TM4SF19 TMEM116 TMEM209 TMEM44 TMOD4 TNNC2 TOM1 TOM1L2 TPD52L1 TPH1 TPM2 TRAPPC12 TRIM65 TSNAXIP1 TTC1 TXNDC2 TYMP UBA2 UBA5 UBA7 UBAP2 UBE2R2 UBE3A UNC119 UNC45A USH1C USP15 USP4 USP7 VAT1L VCF2 VCY VDAC1 VRK2 VWA5A VWA8 WAS WASF2 WDR54 WDR55 WRAP53 WWP1 XAGE3 XPA XRCC4 ZCCHC7 ZG16B ZNF23 ZNF254 ZNF333 ZNF428 ZNF696 ZNF746 ZPR1
Column: 12014_2019_9242_MOESM2_ESM.xlsx-A2-Unnamed_3

Genes (512): AAGAB AAMP AARSD1 ABCA2 ABHD4 ABI1 ABRAXAS2 ACBD6 ACSBG1 ACSL4 ADD1 AFAP1L2 AK6 AKAP8L AKNAD1 AKR1B1 AKR1C1 ALDH1L1 ALDOC ANAPC15 ANAPC2 ANKHD1 ANKRD17 ANKRD45 ANP32A ANXA6 ANXA9 AP1AR AP3S1 APBA1 APPL2 ARG1 ARK2N ARL2BP ASAP2 ASMTL ASRGL1 ATCAY ATF6 ATP1A3 ATXN3 BABAM1 BACH1 BAG6 BAP1 BASP1 BBLN BCAT1 BCL10 BCL6 BEGAIN BEX5 BRAT1 BRD9 BRME1 C1QTNF2 C1orf21 C1orf94 CAAP1 CABP4 CALCOCO1 CALCOCO2 CALD1 CALML3 CALML5 CAMKK1 CAMKK2 CAP1 CASK CAST CASTOR2 CCDC117 CCDC181 CCDC184 CCDC40 CCDC9 CCDC97 CCT5 CCT8 CD99 CDC37 CDH12 CDH13 CDKN2AIP CDKN2C CERT1 CFAP36 CHCHD4 CHD4 CHGA CIMIP4 CLP1 CNNM1 CNST COG3 COL9A3 COTL1 CPB1 CPNE2 CPOX CPSF3 CRACR2B CRYAA CSTF1 CT47A1 CTBP1 CTDP1 CTNS CYSTM1 DAB1 DACT2 DACT3 DAPP1 DBN1 DCPS DCTD DDIAS DEFB132 DFFA DIXDC1 DMP1 DNAJB2 DNAJC11 DNAJC6 DOHH DOK1 DPH2 DPP3 DPY30 DRAP1 DRC8 DRICH1 DTD1 DTNBP1 DYDC1 E2F6 EAF1 ECE1 EEF1AKMT1 EEF2K EFHC1 EGFR EIF2B5 EIF4B EIF4EBP1 ELP5 EMC2 ENAH EPN1 EPS8L1 ERICH2 ERICH5 ERMN ERP27 EXTL3 EYA1 F13A1 F2 FABP4 FAF1 FAM114A1 FAM120B FAM131B FAM131C FAM153A FAP FBXO2 FGL2 FMN1 FOXC2 FRMPD2 FSIP1 FTL GAB1 GABPB1 GAD2 GADD45G GAGE2D GAGE4 GALE GAMT GAP43 GAPDHS GAPVD1 GBP5 GCK GCLC GCNA GDA GDI1 GDI2 GDPD5 GET3 GFUS GGA3 GIMAP6 GLUL GOLM2 GORASP1 GOT1 GPD1 GPI GPKOW GPS1 GPSM1 GSN GSTA3 GTF2I GTPBP3 GTSE1 GUCY1B1 GUK1 H1-10 HAAO HAUS6 HAUS8 HCLS1 HDGFL1 HEATR3 HEPHL1 HGH1 HGS HIF3A HIKESHI HMCES HNRNPC HNRNPU HRAS HSCB HSF2 HSPA2 IDI1 IDI2 IDO1 IFIT3 IFT38 IGFBP1 IGK IGL IGLL5 ING3 INO80E ITCH ITGB1BP2 JMJD6 KCNAB1 KCNAB2 KDM4D KHDC4 KIAA0513 KIF6 KIZ KLC2 KLC3 KLC4 KLHL14 L3HYPDH LARP4 LAX1 LDB3 LDHD LDOC1 LONP1 LRATD1 LSP1 LUZP1 MAFG MAGEA8 MAGEA9 MAGEB6 MAGEC2 MAGI1 MAP4 MAPK1IP1L MAPK7 MBLAC1 MED22 MED4 MED7 MFF MLEC MRFAP1L1 MRI1 MRPL1 MTARC2 MTHFD1 MTMR14 MTTP MTUS2 MUS81 MVP N4BP1 NACA NADSYN1 NAMPT NASP NCOA3 NEDD4L NEK10 NEUROD6 NFIX NFKBIB NFU1 NIBAN1 NMRK2 NOAZFP NOL3 NOL4 NOSTRIN NSFL1C NTF4 NUDT14 NXN NXPH2 OBI1 OGFOD3 OGFR OGFRL1 OIP5 OLFML2B OPTN ORMDL2 OTUB1 OTUD5 OTUD6B PAGE5 PAIP1 PARS2 PBDC1 PBK PCMTD1 PDIA2 PDK2 PDPK1 PGCKA1 PGK1 PGM3 PHF21A PIK3R5 PIM2 PLEK2 PLEKHS1 PMVK PNMA2 PNMA5 PNP PP2D1 PPM1F PPM1G PPP1R13L PPP1R1A PPP2R1A PPP2R1B PPP4R3A PPP6R2 PRDM15 PRH1 PRIM2 PRKAR1B PRKAR2B PRKCZ PRLHR PRMT2 PRR27 PRRC2B PRRT2 PSMA3 PSMB6 PSMC3 PTEN PTGR3 PTPN12 PUF60 PURA QKI QPRT RAB11FIP1 RAD23A RALGDS RALY RAP1GDS1 RASSF7 RBBP5 RBIS RBM12 RBM42 RBPJ RFX4 RHEX RHOXF2 RIN1 RLBP1 RNF25 RPL18A RPL36AL RTN2 RTN4 RUBCN RUNDC3A RUVBL1 RUVBL2 SART3 SASH3 SCG2 SCLT1 SCOC SCRN2 SDCBP SESN2 SESTD1 SF3B4 SH3BGR SH3BP1 SH3GL1 SHCBP1 SIRPB1 SIRT1 SLAMF6 SLC7A10 SLC7A6OS SMAD7 SMARCC1 SMARCE1 SMCO3 SNX1 SNX16 SNX33 SNX9 SP100 SPN SPP1 SPRR3 SPSB2 SRRT SSBP3 SSBP4 STAM STAT4 STXBP4 SUFU SULT2B1 SUOX SYAP1 SYF2 TANK TARBP2 TBC1D13 TBC1D9B TBXAS1 TCOF1 TERF1 TEX264 TFDP1 TGM1 TGM4 THOP1 THYN1 TIPIN TLE4 TM4SF19 TMEM106B TMEM116 TMEM209 TMEM44 TMOD4 TNNC2 TOM1 TOM1L2 TPD52L1 TPH1 TPM2 TRAPPC12 TRIM65 TSNAXIP1 TSR2 TTC1 TXNDC2 TYMP UBA2 UBA5 UBA7 UBAP2 UBE2R2 UBE3A UNC45A USH1C USP15 USP4 USP7 VAT1L VCF2 VCP VCY VDAC1 VRK2 VWA5A VWA8 WAS WASF2 WDR54 WRAP53 WWP2 XAGE3 XPA XRCC4 ZNF23 ZNF254 ZNF333 ZNF428 ZNF696 ZNF746 ZPR1
Column: 12014_2019_9242_MOESM2_ESM.xlsx-A3-Unnamed_3

Genes (526): AAGAB AAMP AARSD1 ABCA2 ABHD4 ABI1 ABRAXAS2 ACBD6 ACSBG1 ADD1 AFAP1L2 AJUBA AK6 AK7 AKAP8L AKNAD1 AKR1B1 AKR1C1 ALDH1L1 ALDOC ANAPC15 ANAPC2 ANKHD1 ANKRD16 ANKRD45 ANP32A ANXA6 ANXA9 AP1AR AP3S1 APBA1 APOH APPL2 ARG1 ARK2N ARL2BP ASAP2 ASMTL ASRGL1 ATCAY ATF6 ATP1A3 ATXN3 BABAM1 BACH1 BAG6 BAP1 BASP1 BBLN BCAT1 BCL10 BCL6 BCL7A BCL7C BEGAIN BEX5 BRAT1 BRD9 BRME1 C1QTNF2 C1orf21 C1orf94 CABP4 CALCOCO1 CALCOCO2 CALD1 CALML3 CALML5 CAMKK1 CAMKK2 CAP1 CASK CAST CASTOR2 CCDC117 CCDC14 CCDC181 CCDC184 CCDC40 CCDC9 CCDC97 CCN5 CCND2 CCNDBP1 CCT5 CCT8 CD99 CDC37 CDH13 CDKN2C CERT1 CFAP36 CGREF1 CHCHD4 CHD4 CHGA CIMIP4 CNST COL9A3 COMP COPE COQ9 COTL1 CPNE2 CPOX CPSF3 CRACR2B CRK CSTF1 CT47A1 CTBP1 CTDP1 CTNS CYSTM1 DAB1 DACT2 DACT3 DAPP1 DAZ2 DBN1 DCAF8 DCDC2 DCTD DCTN2 DDIAS DDX4 DEFB132 DFFA DIXDC1 DLG4 DMP1 DNAJB2 DNAJC11 DNAJC6 DOK1 DPH2 DPP3 DRAP1 DRICH1 DTD1 DTNBP1 DYDC1 EAF2 ECE1 EEF1AKMT1 EEF1G EEF2K EFHC1 EGFR EIF2B5 EIF4B EIF4EBP1 ELP5 ENAH EPN1 EPS8L1 ERICH2 ERICH5 ERMN ERP27 EXTL3 EYA1 F2 FABP4 FAF1 FAM114A1 FAM120B FAM131B FAM131C FAM153A FAP FBXO2 FGL2 FMN1 FOXC2 FRMPD2 FSIP1 FTH1 FTL GAB1 GABPB1 GAD2 GADD45G GAGE2D GAGE4 GAK GAMT GAP43 GAPDHS GAPVD1 GBP5 GCK GCLC GCNA GDA GDI1 GDI2 GDPD5 GET3 GFUS GGA3 GIMAP6 GLUL GNMT GORASP1 GOT1 GPI GPS1 GSN GTF2I GTPBP3 GTSE1 GTSF1 GUCY1B1 GUK1 HAUS6 HAUS8 HCLS1 HDGFL1 HEATR3 HEPHL1 HERC3 HGH1 HGS HIF3A HMCES HMGN1 HNRNPC HNRNPU HRAS HSF2 HSPA2 HSPA6 HSPA8 HSPBP1 IDI1 IDI2 IDO1 IFI27L2 IFT38 IGFBP1 IGK IGL IGLL5 IL32 ING3 INO80E IRX5 ITCH ITGB1BP2 KASH5 KCNAB1 KCNAB2 KDM4D KIAA0513 KIF6 KIZ KLC2 KLC3 KLC4 KLHL14 KPNA2 L3HYPDH LARP4 LAX1 LDB3 LDOC1 LONP1 LRATD1 LSP1 MAGEA8 MAGEA9 MAGEB6 MAGEC2 MAGI1 MAP3K7CL MAP4 MAPK1IP1L MAPK7 MAPK8IP2 MAPK9 MARCKS MARCKSL1 MBLAC1 MED22 MED4 MED7 METTL16 MFF MLEC MRFAP1L1 MRI1 MRPL1 MTARC2 MTHFD1 MTMR14 MTTP MTUS2 MUS81 MVP N4BP1 NACA NAMPT NASP NCAPH2 NCOA3 NDUFB2 NEDD4L NEK10 NEUROD6 NFKBIB NFU1 NIBAN1 NMRK2 NOAZFP NOL3 NOL4 NOSTRIN NSFL1C NTF4 NUDT14 NXN NXPH2 OBI1 OGFOD3 OGFR OGFRL1 OIP5 OLFML2B OPTN ORMDL2 OTUB1 OTUD5 OTUD6B P3H4 PACSIN1 PAGE5 PAIP1 PARS2 PBDC1 PBK PCMTD1 PDIA2 PDK2 PDPK1 PDXDC1 PGCKA1 PGK1 PGM3 PHF21A PIK3R5 PIM2 PKIB PLEKHA8 PLEKHS1 PNMA2 PNMA5 PNP PP2D1 PPM1F PPM1G PPP1R1A PPP2R1A PPP2R1B PPP4R3A PPP6R2 PRB4 PRDM15 PRH1 PRIM2 PRKAR1B PRKAR2B PRKCZ PRLHR PRMT2 PRMT3 PRR27 PRRC2B PRRT2 PSMA3 PSMC3 PTGR3 PTPN12 PTPN2 PUF60 PURA QDPR QKI QPRT RAB11FIP1 RAB34 RAD23A RALGDS RALYL RANGAP1 RAP1GDS1 RASSF7 RBIS RBM12 RBM42 RBPJ RDH10 RFX4 RHEX RHOXF2 RLBP1 RNF25 RO60 RPL18A RPL36AL RTN2 RTN4 RUBCN RUVBL1 RUVBL2 SCG2 SCG3 SCLT1 SCOC SDCBP SEPHS1 SESN2 SESTD1 SET SH3BGR SH3BP1 SH3GL1 SHCBP1 SIRPB1 SIRT1 SKP1 SLAMF6 SLC7A10 SLC7A6OS SMAD7 SMARCE1 SMCO3 SNX1 SNX16 SNX33 SNX9 SP100 SPANXN2 SPEG SPP1 SPRR3 SPSB2 SRRT SSBP3 SSBP4 STAM STAT4 SUFU SULT2B1 SUOX SYAP1 SYF2 TANK TARBP2 TBC1D13 TBC1D9B TCOF1 TEPSIN TERF1 TEX264 TFDP1 TGM1 THOP1 THYN1 TIPIN TLE4 TM4SF19 TMEM116 TMEM209 TMEM44 TMOD4 TNNC2 TOM1 TOM1L2 TPH1 TPM1 TPM2 TRAPPC12 TRIM65 TSNAXIP1 TTC1 TXLNB TXNDC2 TYMP UBA2 UBA5 UBA7 UBAP2 UBE2R2 UBE3A UNC119 UNC45A USH1C USP15 USP4 USP7 VAT1L VCF2 VCY VDAC1 VRK2 VWA5A VWA8 WAS WASF2 WDR54 WDR55 WRAP53 WWP1 XAGE3 XPA XRCC4 XRN2 ZNF207 ZNF23 ZNF254 ZNF333 ZNF428 ZNF696 ZNF746 ZPR1
Column: 12014_2019_9242_MOESM2_ESM.xlsx-B1-Unnamed_3

Genes (447): AAGAB AARSD1 ABCA2 ABI1 ABRAXAS2 ACBD6 ACOT7 ACSBG1 ADD1 AFAP1L2 AGAP2 AHNAK AK6 AKAP8L AKNAD1 AKR1C1 ALDOC ANAPC15 ANAPC2 ANKHD1 ANP32A ANXA6 ANXA9 AP1AR APBA1 APPL2 ARFGAP1 ARG1 ARK2N ARL2BP ASAP2 ASMTL ASRGL1 ATCAY ATF6 ATP1A3 ATXN3 AZIN1 BACH1 BAG6 BAP1 BASP1 BCAT1 BCL10 BCL6 BCL7A BCL7C BEGAIN BEX5 BRAT1 BRD9 BRME1 C1QTNF2 C1orf21 C1orf94 C6orf141 CAAP1 CABP4 CALCOCO2 CALML3 CALML5 CAMKK1 CAMKK2 CASK CAST CASTOR2 CCDC117 CCDC40 CCDC9 CCDC97 CCT5 CCT8 CD99 CDC37 CDH13 CDKN2C CFAP36 CHCHD4 CHGA CIMIP4 CNNM1 CNST COPE CPNE2 CPOX CRACR2B CRYAA CSTF1 CT47A1 CTBP1 CTDP1 CTNS CYSTM1 DAB1 DACT2 DACT3 DAPP1 DAZ2 DBN1 DCTD DCTN2 DDX4 DEFB132 DFFA DIXDC1 DMP1 DNAJB2 DNAJC11 DNAJC6 DOHH DOK1 DPH2 DPP3 DRAP1 DRICH1 DTD1 DTNBP1 DYDC1 EAF1 ECE1 EEF1AKMT1 EEF2K EFHC1 EGFR EIF2B5 EIF4B EIF4EBP1 ELP5 ENAH EPN1 EPS8L1 ERICH2 ERICH5 ERMN ERP27 EXTL3 EYA1 F2 FABP4 FAF1 FAM120B FAM131B FAM131C FAM153A FAP FBXO2 FGFBP2 FGL2 FKBP15 FMN1 FOXC2 FRMPD2 FSIP1 GAB1 GABPB1 GAD2 GADD45G GAGE2D GAGE4 GALE GAMT GAP43 GAPDHS GAPVD1 GBP5 GCK GCLC GDA GDI1 GDI2 GDPD5 GET3 GGA3 GIMAP6 GLUL GORASP1 GOT1 GPI GPKOW GPS1 GSN GSTA3 GTF2I GUCY1B1 GUK1 HAUS6 HAUS8 HCLS1 HDGFL1 HEATR3 HENMT1 HEPHL1 HGS HIF3A HIKESHI HNRNPC HNRNPU HRAS HSF2 HSPA2 HSPBP1 IFFO1 IFT38 IGK IGL IGLL5 ING3 INO80E ITCH KASH5 KCNAB1 KCNAB2 KDM4D KIAA0513 KIF6 KIZ KLC2 KLC3 KLC4 KLHL14 L3HYPDH LARP4 LAX1 LDB3 LDOC1 LONP1 LRATD1 LSP1 MAGEA8 MAGEC2 MAGI1 MAP4 MAPK1IP1L MAPK7 MBLAC1 MED22 MED4 MED7 MFF MLEC MRFAP1L1 MRI1 MTARC2 MTHFD1 MTMR14 MTTP MTUS2 MUCL3 MUS81 MVP N4BP1 NACA NAMPT NAP1L1 NAP1L5 NASP NCDN NCOA3 NDUFB2 NEDD4L NEK10 NEUROD6 NFKBIB NFU1 NIBAN1 NMRK2 NOAZFP NOL3 NOL4 NSFL1C NTF4 NUDT14 NUTM2G NXPH2 OBI1 OGFOD3 OGFR OGFRL1 OIP5 OLFML2B OPTN ORMDL2 OTUB1 OTUD6B PACSIN1 PAG1 PAGE5 PAIP1 PALM2AKAP2 PARS2 PBDC1 PBK PCMTD1 PDIA2 PDK2 PDPK1 PDXDC1 PGCKA1 PGK1 PGM3 PHF21A PIK3R5 PIM2 PKIB PLEKHS1 PNMA2 PNP PP2D1 PPM1F PPM1G PPP1R1A PPP4R3A PPP6R2 PRH1 PRIM2 PRKAR1B PRKCZ PRR27 PRRC2B PSMA3 PSMC3 PTGR3 PUF60 PURA QKI QPRT RAB11FIP1 RAD23A RALGDS RANGAP1 RAP1GDS1 RASSF7 RBIS RBM12 RBM42 RBPJ RDH10 RFX4 RHEX RNF25 RPL18A RPL36AL RTN2 RTN4 RUBCN RUVBL1 RUVBL2 SART3 SCG2 SCLT1 SCOC SDCBP SESN2 SESTD1 SF3B4 SH3BP1 SH3GL1 SHCBP1 SIRPB1 SIRT1 SLAMF6 SLC7A6OS SMAD7 SMARCE1 SNX1 SNX16 SNX33 SNX9 SP100 SPN SPP1 SPRR3 SPSB2 SRRT SSBP4 STAM STAT4 SUFU SULT2B1 SUOX SYAP1 TANK TARBP2 TBC1D9B TCOF1 TERF1 TEX264 TFAP2D TFDP1 TGM1 THOP1 THYN1 TIPIN TLK1 TM4SF19 TMEM116 TMEM209 TMEM44 TMOD4 TNNC2 TOM1 TOM1L2 TPH1 TPM2 TRAPPC12 TRIM65 TSNAXIP1 TSR2 TTC1 TXLNB TXNDC2 TYMP UBA2 UBA5 UBA7 UBAP2 UBE2R2 UBE3A UBL7 UNC45A USH1C USP15 USP4 VAT1L VCF2 VCY VDAC1 VRK2 VWA8 WAS WASF2 WDR54 WDR55 WRAP53 WWP1 WWP2 XAGE3 XPA XRCC4 ZNF207 ZNF23 ZNF254 ZNF333 ZNF428 ZNF696 ZNF746 ZPR1
Column: 12014_2019_9242_MOESM2_ESM.xlsx-B2-Unnamed_3

Genes (483): AAGAB AARSD1 ABCA2 ABHD4 ABI1 ABRAXAS2 ACBD6 ACOT7 ACSBG1 ACSL4 ADD1 AFAP1L2 AK6 AKAP8L AKNAD1 AKR1B1 AKR1C1 AKT2 ALDH1L1 ALDOC ANAPC15 ANAPC2 ANKHD1 ANKRD17 ANP32A ANXA6 ANXA9 AP1AR AP3S1 APBA1 APPL2 ARK2N ARL2BP ASAP2 ASMTL ASRGL1 ATCAY ATF6 ATP1A3 ATXN3 BABAM1 BACH1 BAG6 BAP1 BASP1 BCAT1 BCL10 BEGAIN BEX5 BLVRB BOLL BRAT1 BRD9 BRME1 C1QTNF2 C1orf21 C1orf94 CAAP1 CABP4 CALCOCO2 CALML3 CALML5 CAMKK1 CAMKK2 CASK CAST CASTOR2 CAVIN3 CCDC117 CCDC181 CCDC184 CCDC40 CCDC9 CCDC97 CCNDBP1 CCT5 CCT8 CD99 CDC37 CDH13 CDKN2C CFAP36 CGREF1 CHCHD4 CHD4 CHGA CIMIP4 CLP1 CNNM1 CNST COL9A3 COQ9 CPNE2 CPOX CPSF3 CRACR2B CRYAA CT47A1 CTBP1 CTDP1 CTNS CYSTM1 DAB1 DACT2 DACT3 DAPP1 DAZ2 DBN1 DCTD DDIAS DEFB132 DFFA DIXDC1 DMP1 DNAJB2 DNAJC11 DNAJC6 DOHH DOK1 DPP3 DR1 DRAP1 DRICH1 DTD1 DTNBP1 DYDC1 E2F6 EAF1 EEF1AKMT1 EEF1G EEF2K EFHC1 EGFR EIF2B5 EIF4B EIF4EBP1 ELP5 EMCN ENAH EPB41L3 EPN1 EPS8L1 ERICH2 ERICH5 ERMN ERP27 EXTL3 EYA1 F13A1 F2 FAF1 FAM114A1 FAM120B FAM131B FAM131C FAM153A FAP FBXO2 FGL2 FKBP15 FMN1 FRMPD2 FSIP1 FTH1 GAB1 GABPB1 GAD2 GADD45G GAGE2D GAGE4 GAK GALE GAMT GAP43 GAPDHS GAPVD1 GAS2L1 GBP5 GCK GCLC GCNA GDA GDI1 GDI2 GDPD5 GET3 GFOD1 GGA3 GIMAP6 GLUL GNMT GORASP1 GOT1 GPI GPKOW GSN GSTA3 GTF2I GTF3C3 GUCY1B1 GUK1 H1-10 HAAO HAUS6 HAUS8 HCLS1 HDGFL1 HEATR3 HEPHL1 HGS HIF3A HIKESHI HNRNPC HNRNPU HRAS HSCB HSF2 HSPA2 IDI1 IFFO1 IFT38 IGFBP1 IGK IGL IGLL5 IHO1 IL32 INO80E ITCH ITGB1BP2 JMJD6 KCNAB1 KCNAB2 KDM4D KIF6 KIZ KLC2 KLC3 KLHL14 L3HYPDH LARP4 LARP4B LAX1 LDB3 LDOC1 LONP1 LRATD1 LSP1 MAGEA8 MAGEA9 MAGEC2 MAGI1 MAP4 MAPK7 MBLAC1 MED22 MED4 MED7 MFF MGAT4B MLEC MRFAP1L1 MRI1 MRPL1 MTARC2 MTERF4 MTHFD1 MTMR14 MTTP MTUS2 MUS81 MVP MYLK N4BP1 NACA NAMPT NAP1L5 NAPG NASP NCOA3 NDUFB2 NECAB1 NEDD4L NEK10 NEUROD6 NFKBIB NFU1 NIBAN1 NMRK2 NOAZFP NOL3 NOL4 NOSTRIN NSFL1C NTF4 NUDT14 NXPH2 OBI1 OGFOD3 OGFR OGFRL1 OIP5 OLFML2B OPTN ORMDL2 OTUB1 OTUD6B PACSIN1 PAF1 PAGE5 PAIP1 PARS2 PBK PCMTD1 PCP2 PDIA2 PDK2 PDPK1 PGCKA1 PGK1 PGM3 PHF21A PIK3R5 PIM2 PKLR PLEKHS1 PNMA2 PNMA5 PNP PP2D1 PPM1F PPM1G PPP2R1A PPP4R3A PPP6R2 PRB4 PRH1 PRIM2 PRKAR1B PRKAR2B PRKCZ PRLHR PRMT3 PRR27 PRRC2B PRRT2 PSMA3 PSMC3 PTGR3 PTPN12 PURA QDPR QKI QPRT RAB11FIP1 RAD23A RALGDS RALY RANGAP1 RAP1GDS1 RASGRP3 RASSF7 RBBP5 RBIS RBM12 RBM47 RBPJ RDH10 RFX3 RFX4 RHEX RHOXF2 RIN1 RLBP1 RNF25 RPL18A RPL36AL RTN2 RTN4 RUBCN RUVBL1 RUVBL2 SCG2 SCLT1 SCOC SDCBP SESN2 SESTD1 SH3BGR SH3BP1 SH3GL1 SH3GL2 SHCBP1 SIRPB1 SIRT1 SLAMF6 SLC7A6OS SMAD7 SMARCC1 SMARCE1 SNX1 SNX16 SNX33 SNX9 SP100 SPANXN2 SPP1 SPSB2 SRRT SSBP3 SSBP4 STAM STAT4 STIP1 SUFU SULT2B1 SUOX SYAP1 SYF2 TARBP2 TBC1D13 TBC1D9B TCOF1 TERF1 TEX264 TFAP2D TFDP1 TGM1 TGM4 THOP1 THYN1 TIPIN TLE4 TLK1 TM4SF19 TMEM116 TMEM209 TMEM44 TNNC2 TOM1 TOM1L2 TPD52L1 TPH1 TPM2 TRAPPC12 TRIM65 TSNAXIP1 TSR2 TTC1 TXLNB TXNDC2 TYMP UBA2 UBA5 UBA7 UBAP2 UBE2R2 UBE3A USH1C USP15 USP4 VCF2 VCP VCY VDAC1 VRK2 VWA8 WASF2 WDR54 WDR55 WRAP53 WWP1 XAGE3 XPA XRCC4 ZNF207 ZNF23 ZNF254 ZNF333 ZNF428 ZNF696 ZNF746 ZPR1
Column: 12014_2019_9242_MOESM2_ESM.xlsx-B3-Unnamed_3

Genes (424): AAGAB AAMP AARSD1 ABCA2 ABHD4 ABI1 ABRAXAS2 ACBD6 ACSBG1 ACSL4 AFAP1L2 AK6 AKAP8L AKNAD1 AKR1B1 AKR1C1 ALDH1L1 ALDOC ANAPC15 ANAPC2 ANKHD1 ANP32A ANXA6 ANXA9 AP1AR AP3S1 APBA1 APPL2 ARG1 ARK2N ARL2BP ASAP2 ASMTL ATCAY ATF6 ATP1A3 ATXN3 BABAM1 BACH1 BAG6 BAP1 BASP1 BBLN BCAT1 BCL10 BEGAIN BEX5 BRAT1 BRD9 BRME1 C1QTNF2 C1orf21 C1orf94 CABP4 CALCOCO2 CALML3 CALML5 CAMKK1 CAMKK2 CAP1 CAST CASTOR2 CCDC117 CCDC181 CCDC184 CCDC40 CCDC9 CCDC97 CCT5 CCT8 CD99 CDC37 CDH13 CDKN2C CFAP36 CHCHD4 CHD4 CHGA CIMIP4 CNNM1 CNST COTL1 CPNE2 CPOX CPSF3 CRACR2B CRYAA CSTF1 CT47A1 CTBP1 CTDP1 CTNS CYSTM1 DAB1 DACT2 DACT3 DAPP1 DBN1 DCTD DDIAS DEFB132 DFFA DIXDC1 DMP1 DNAJB2 DNAJC11 DNAJC6 DOHH DOK1 DPP3 DPY30 DRICH1 DTD1 DTNBP1 DYDC1 E2F6 EAF1 EEF1AKMT1 EEF2K EFHC1 EGFR EIF2B5 EIF4B EIF4EBP1 ELP5 ENAH EPN1 EPS8L1 ERICH2 ERICH5 ERMN ERP27 EXTL3 EYA1 F13A1 F2 FABP4 FAF1 FAM114A1 FAM120B FAM131B FAM131C FAP FBXO2 FGL2 FMN1 FOXC2 FRMPD2 FSIP1 GAB1 GABPB1 GAD2 GADD45G GAGE2D GAGE4 GALE GAMT GAP43 GAPDHS GAPVD1 GBP5 GCK GCLC GDA GDI1 GDI2 GDPD5 GET3 GFUS GGA3 GIMAP6 GLUL GOLM2 GORASP1 GOT1 GPI GPKOW GPS1 GSN GTF2I GUCY1B1 GUK1 HAUS6 HAUS8 HCLS1 HDGFL1 HEATR3 HEPHL1 HGS HIF3A HNRNPC HNRNPU HRAS HSF2 HSPA2 IDI2 IFIT3 IFT38 IGK IGL IGLL5 ING3 INO80E ITCH ITGB1BP2 KCNAB1 KCNAB2 KDM4D KIAA0513 KIF6 KIZ KLC2 KLC3 KLHL14 L3HYPDH LARP4 LAX1 LDB3 LDOC1 LRATD1 LSP1 MAGEA8 MAGEC2 MAGI1 MAP4 MAPK7 MBLAC1 MED22 MED4 MED7 MFF MLEC MRFAP1L1 MRI1 MTARC2 MTHFD1 MTMR14 MTTP MTUS2 MUS81 MVP N4BP1 NACA NAMPT NASP NCOA3 NEDD4L NEK10 NEUROD6 NFKBIB NFU1 NIBAN1 NMRK2 NOAZFP NOL3 NOL4 NSFL1C NTF4 NUDT14 NXN NXPH2 OBI1 OGFOD3 OGFR OIP5 OLFML2B OPTN OTUB1 OTUD5 OTUD6B PAGE5 PAIP1 PARS2 PBDC1 PBK PCMTD1 PDIA2 PDK2 PDPK1 PGCKA1 PGK1 PGM3 PHF21A PIK3R5 PIM2 PLEKHS1 PMVK PNMA2 PNMA5 PP2D1 PPM1F PPM1G PPP4R3A PPP6R2 PRH1 PRIM2 PRKAR2B PRKCZ PRLHR PRMT2 PRR27 PRRC2B PRRT2 PSMA3 PSMC3 PTGR3 PUF60 PURA QPRT RAB11FIP1 RAD23A RALGDS RALY RAP1GDS1 RASSF7 RBIS RBM12 RBPJ RFX4 RHEX RHOXF2 RNF25 RPL18A RPL36AL RTN2 RTN4 RUBCN RUVBL1 RUVBL2 SART3 SCG2 SCLT1 SCRN2 SDCBP SESN2 SESTD1 SH3BP1 SHCBP1 SIRPB1 SIRT1 SLAMF6 SLC7A6OS SMAD7 SNX1 SNX16 SNX33 SNX9 SP100 SPN SPP1 SPRR3 SPSB2 SRRT SSBP3 SSBP4 STAM STAT4 SUFU SULT2B1 SUOX SYAP1 SYF2 TARBP2 TBC1D13 TBC1D9B TCOF1 TERF1 TEX264 TFDP1 TGM1 TGM4 THOP1 THYN1 TIPIN TLE4 TM4SF19 TMEM116 TMEM209 TMEM44 TMOD4 TNNC2 TOM1 TOM1L2 TPD52L1 TPH1 TPM2 TRAPPC12 TRIM65 TSNAXIP1 TTC1 TXNDC2 TYMP UBA2 UBA5 UBA7 UBAP2 UBE2R2 UBE3A UNC45A USH1C USP15 USP4 USP7 VAT1L VCF2 VCY VDAC1 VRK2 VWA5A VWA8 WAS WASF2 WDR54 WRAP53 XAGE3 XPA XRCC4 ZNF23 ZNF254 ZNF333 ZNF428 ZNF696 ZNF746 ZPR1
Column: 12014_2019_9242_MOESM2_ESM.xlsx-A-553-Geng_Name

Genes (382): AAGAB AARSD1 ABCA2 ABI1 ABRAXAS2 ACBD6 ACSBG1 ADD1 AFAP1L2 AK6 AKAP8L AKNAD1 AKR1C1 ALDOC ANAPC15 ANAPC2 ANKHD1 ANP32A ANXA6 ANXA9 AP1AR APBA1 APPL2 ARK2N ARL2BP ASAP2 ASMTL ASRGL1 ATCAY ATF6 ATP1A3 ATXN3 BACH1 BAG6 BAP1 BASP1 BCAT1 BCL10 BEGAIN BEX5 BRAT1 BRD9 BRME1 C1QTNF2 C1orf21 C1orf94 CABP4 CALCOCO2 CALML3 CALML5 CAMKK1 CAMKK2 CASK CAST CASTOR2 CCDC117 CCDC40 CCDC9 CCDC97 CCT5 CCT8 CD99 CDC37 CDH13 CDKN2C CFAP36 CHCHD4 CHGA CIMIP4 CNST CPNE2 CPOX CRACR2B CT47A1 CTBP1 CTDP1 CTNS CYSTM1 DAB1 DACT2 DACT3 DAPP1 DAZ2 DBN1 DCTD DEFB132 DFFA DIXDC1 DMP1 DNAJB2 DNAJC11 DNAJC6 DOK1 DPP3 DRAP1 DRICH1 DTD1 DTNBP1 DYDC1 EEF1AKMT1 EEF2K EFHC1 EGFR EIF2B5 EIF4B EIF4EBP1 ELP5 ENAH EPN1 EPS8L1 ERICH2 ERICH5 ERMN ERP27 EXTL3 EYA1 F2 FAF1 FAM120B FAM131B FAM131C FAM153A FAP FBXO2 FGL2 FMN1 FRMPD2 FSIP1 GAB1 GABPB1 GAD2 GADD45G GAGE2D GAGE4 GAMT GAP43 GAPDHS GAPVD1 GBP5 GCK GCLC GDA GDI1 GDI2 GDPD5 GET3 GGA3 GIMAP6 GLUL GORASP1 GOT1 GPI GSN GTF2I GUCY1B1 GUK1 HAUS6 HAUS8 HCLS1 HDGFL1 HEATR3 HEPHL1 HGS HIF3A HNRNPC HNRNPU HRAS HSF2 HSPA2 IFT38 IGK IGL IGLL5 INO80E ITCH KCNAB1 KCNAB2 KDM4D KIF6 KIZ KLC2 KLC3 KLHL14 L3HYPDH LARP4 LAX1 LDB3 LDOC1 LONP1 LRATD1 LSP1 MAGEA8 MAGEC2 MAGI1 MAP4 MAPK7 MBLAC1 MED22 MED4 MED7 MFF MLEC MRFAP1L1 MRI1 MTARC2 MTHFD1 MTMR14 MTTP MTUS2 MUS81 MVP N4BP1 NACA NAMPT NASP NCOA3 NDUFB2 NEDD4L NEK10 NEUROD6 NFKBIB NFU1 NIBAN1 NMRK2 NOAZFP NOL3 NOL4 NSFL1C NTF4 NUDT14 NXPH2 OBI1 OGFOD3 OGFR OGFRL1 OIP5 OLFML2B OPTN ORMDL2 OTUB1 OTUD6B PACSIN1 PAGE5 PAIP1 PARS2 PBK PCMTD1 PDIA2 PDK2 PDPK1 PGCKA1 PGK1 PGM3 PHF21A PIK3R5 PIM2 PLEKHS1 PNMA2 PNP PP2D1 PPM1F PPM1G PPP4R3A PPP6R2 PRH1 PRIM2 PRKAR1B PRKCZ PRR27 PRRC2B PSMA3 PSMC3 PTGR3 PURA QKI QPRT RAB11FIP1 RAD23A RALGDS RANGAP1 RAP1GDS1 RASSF7 RBIS RBM12 RBPJ RDH10 RFX4 RHEX RNF25 RPL18A RPL36AL RTN2 RTN4 RUBCN RUVBL1 RUVBL2 SCG2 SCLT1 SCOC SDCBP SESN2 SESTD1 SH3BP1 SH3GL1 SHCBP1 SIRPB1 SIRT1 SLAMF6 SLC7A6OS SMAD7 SMARCE1 SNX1 SNX16 SNX33 SNX9 SP100 SPP1 SPSB2 SRRT SSBP4 STAM STAT4 SUFU SULT2B1 SUOX SYAP1 TARBP2 TBC1D9B TCOF1 TERF1 TEX264 TFDP1 TGM1 THOP1 THYN1 TIPIN TM4SF19 TMEM116 TMEM209 TMEM44 TNNC2 TOM1 TOM1L2 TPH1 TPM2 TRAPPC12 TRIM65 TSNAXIP1 TTC1 TXLNB TXNDC2 TYMP UBA2 UBA5 UBA7 UBAP2 UBE2R2 UBE3A USH1C USP15 USP4 VCF2 VCY VDAC1 VRK2 VWA8 WASF2 WDR54 WDR55 WRAP53 WWP1 XAGE3 XPA XRCC4 ZNF207 ZNF23 ZNF254 ZNF333 ZNF428 ZNF696 ZNF746 ZPR1
Column: 12014_2019_9242_MOESM2_ESM.xlsx-B-508-Geng_Name

Genes (14): ARL2BP DPY30 GCK GOLM2 HSPA2 IFIT3 ING3 NXPH2 ORMDL2 PMVK RUVBL2 SCRN2 TPD52L1 ZNF207
Column: 12014_2019_Article_9242.nxml--Name
Caption: antigen–antibody reactive signal intensity of featuring a fold change of > 1.2 or < 0.8**3**  Identified proteins (autoantigens) differentially recognized by plasma autoantibodies of the longevous and normal groups, using human proteome microarraysCASC4DPY30PMVKHSPA2IFIT3SCRN2ZNF207ARL2BPGCKING3NXPH2RUVBL2TPD52L1ORMDL2

Genes (509): A1BG A2M ACTG1 ACTG2 ACTN1 ACTN4 ACTR3 ADAMTS13 ADAMTS2 ADAMTSL4 ADAMTSL5 ADCY7 ADH1B ADH4 ADIPOQ AFM AGT AHSG AMBP ANG ANGPTL3 ANGPTL6 ANGPTL8 ANTKMT ANTXR1 ANTXR2 ANXA7 AP1G1 APCS APMAP APOA1 APOA2 APOA4 APOA5 APOB APOC1 APOC3 APOC4 APOD APOE APOF APOH APOL1 APOM ARF5 ASGR2 ASPN ATP5F1B ATRN AZGP1 B2M BCHE BIN2 BLVRB BMP1 BTD C16orf46 C1QA C1QB C1QC C1R C1RL C1S C2 C3 C4A C4B C4BPA C4BPB C5 C6 C7 C8A C8B C8G C9 CALM1 CALR CAMP CANX CAP1 CAPN1 CAPZA1 CAPZB CAT CAVIN2 CCDC154 CCDC40 CCL14 CCL18 CCL5 CCN5 CCT4 CCT6A CD14 CD163 CD5L CD99 CDH1 CDH11 CDH13 CDH23 CDH5 CDH6 CDHR5 CETP CFB CFD CFH CFHR1 CFHR2 CFHR3 CFHR4 CFHR5 CFI CFL1 CFP CHAD CHGA CHGB CHRDL2 CILP CKM CLEC11A CLIC1 CLSTN1 CLTC CLU CNDP1 CNN2 COL18A1 COL1A1 COL1A2 COL6A3 COLEC10 COLEC11 COMP CORO1A CORO1C CP CPB2 CPN1 CPN2 CPS1 CRHBP CRLF3 CRP CRTAC1 CST3 CTSD CTSF CTSG CTTN CXCL12 DBNL DCD DEFA3 DHCR7 DPT DSC1 DSC2 DSG2 DSP ECM1 ECM2 EEF1A1 EFEMP1 EFEMP2 EHD3 EIF5A ENG ENO1 ENO2 ENTPD5 F10 F11 F12 F13A1 F13B F2 F5 F7 F8 F9 FAT1 FAT4 FBLN1 FBLN2 FBLN5 FBLN7 FBN1 FCGBP FCN1 FCN2 FCN3 FERMT3 FETUB FGA FGB FGG FGL1 FHL2 FLNA FN1 GANAB GAPDH GBA1 GC GCG GET3 GIP GNAS GNB2 GOLIM4 GPLD1 GPX3 GRN GSN GSR H1-2 H2BC15 H4C1 HABP2 HBB HGFAC HLA-A HLA-C HMCN2 HP HPR HPX HRG HSP90AA1 HSP90AB1 HSP90B1 HSPA5 HSPA8 HSPB1 HSPG2 HTRA1 HYAL1 HYOU1 IGF1 IGF2 IGFALS IGFBP1 IGFBP2 IGFBP3 IGFBP4 IGFBP5 IGL IGLL5 IHH ILK INHBC INHBE INSL3 ITGB3 ITIH1 ITIH2 ITIH3 ITIH4 ITLN1 ITM2B JCHAIN JUP KLKB1 KNG1 KPNB1 KPRP KRT1 KRTDAP LAMB1 LAMB2 LAMC1 LBP LCAT LDHA LDHB LECT2 LFNG LGALS1 LGALS3 LGALS3BP LILRA3 LIMS1 LIPG LMAN2 LOC102724971 LOX LPA LPL LRP1 LTBP1 LTBP2 LTF LUM LYZ MAN1A1 MAPRE2 MARCO MASP1 MASP2 MBL2 MBP MFAP4 MFAP5 MGP MINPP1 MMP2 MMRN2 MPO MSN MST1 MYH14 MYH9 MYL12A MYLK NCCRP1 NCK2 NEK9 NID1 NOTCH2 NOTCH3 NOTUM NPEPPS NRGN NRP2 NSFL1C NUCB1 NWD2 OAF OIT3 OLFML3 OR2T29 ORM1 ORM2 P4HB PAM PAMR1 PAPLN PARVB PCBP1 PCDH12 PCDH18 PCDHGC3 PCOLCE PCOLCE2 PCSK5 PCSK6 PCSK9 PCYOX1 PDE6H PDIA3 PDIA4 PDIA6 PDLIM4 PF4 PF4V1 PFN1 PGA5 PGD PGK1 PGLYRP2 PIGR PIP PIP4K2A PKM PLA1A PLA2G7 PLAT PLEK PLG PLP1 PLTP PON1 PON3 PPBP PPP3CC PRAP1 PRCP PRDX2 PRDX4 PRDX6 PRG4 PRKAR1A PRKCSH PROC PROS1 PROZ PRTN3 PSAP PSMA1 PSMA3 PSMA4 PSMA6 PSMA7 PSMB1 PSMB3 PSMB8 PSTPIP2 PTPRF PXDN PYGL PZP QPCT QSOX1 RAB1A RAB6B RAB7A RAC1 RAP1B RARRES2 RASGRP2 RBP4 RCN1 RELN RETN RNASE4 RNH1 RSU1 S100A12 S100A4 S100A7 S100A8 S100A9 SAA1 SAA2 SAA4 SBSN SCG3 SDF4 SELENOP SERPINA1 SERPINA10 SERPINA3 SERPINA4 SERPINA5 SERPINA7 SERPINC1 SERPIND1 SERPINE1 SERPINF1 SERPINF2 SERPING1 SFN SHBG SHH SIGLEC16 SLPI SNX3 SOD3 SPARC SPARCL1 SPP2 SRC SSC4D ST13 STAB1 STAB2 STRAP SVEP1 TAGLN2 TF TFPI TGFBI TGFBR3 TGM3 THBS2 THBS4 TJP2 TLN1 TNC TNXB TPI1 TPM1 TPM3 TPM4 TRIM33 TSKU TTR TUBA1C TUBA4A TUBB TUBB1 TUBB4B TXN TYMP UACA UBA1 UBA52 UMODL1 VASP VCAM1 VCL VCP VIM VMO1 VNN1 VTN VWF WARS1 WDR1 YWHAE YWHAG YWHAH YWHAQ YWHAZ ZYX
Column: 12014_2019_9242_MOESM1_ESM.xlsx-Sheet1-Gene_name
Caption: than two unique peptides were considered to be a positive identification (see Additional file **1**)  Additional file 1. Table S1. Low abundance proteins in the the plasma of the longevous and normal groups, identified by TMT-based quantitative proteomic analysis

Paper: PMC6526601
